Paper: PMC11555972
Source: Rummagene, which extracts columns of genes from supplementary tables. Genes are given as human symbols even where the study used another organism, and not in the table's order.

Column: 13023_2024_3437_MOESM7_ESM.docx-5-Gene_thought_to_cause_mitochondrial_dysfunction
Genes (13): MRPL38, MRPS34, SLC25A4, NME3, ATP5F1B, SLC25A22, NDUFB8, ERAL1, SLC25A1, ATP5IF1, GPS2, STX17, ALDH1B1
